Paper: PMC13796804
Gene lists read by software from the paper's tables and supplementary files (Rummagene). Names were converted to human gene symbols, whatever the organism studied; row order is not kept.

Column: ADVS-9999-e78935-s001.pdf-0-Gene
Genes (5): NR2F1, TTR, MSX1, SP8, OTX2
